Source: Rummagene, which extracts columns of genes from supplementary tables. Genes are given as human symbols even where the study used another organism, and not in the table's order.

Genes (21): ACTB, GAPDH, HMBS, AR, ESD, UBB, B2M, CASC3, YES1, SDHA, POLR2B, HSPA5, TBP, ACTR3, ALG9, CLTC, HPRT1, HDDC2, PABPN1, TUBB, BRCA1
Column: mmc1.xlsx-Table_S1-Unnamed_3; mmc1.xlsx-Table_S2-Unnamed_1

Genes (13): UBB, PABPN1, GAPDH, POLR2B, ESD, ALG9, ACTB, HPRT1, SDHA, B2M, AR, TBP, ACTR3
Column: mmc1.xlsx-Table_S3-Unnamed_3

Paper: PMC12088766
